Paper: PMC10782580
Source: Rummagene, which extracts columns of genes from supplementary tables. Genes are given as human symbols even where the study used another organism, and not in the table's order.

Column: 12935_2023_3189_MOESM2_ESM.docx-1-Gene_Symbol
Caption: were considered statistically significant. The corresponding data was listed in Additional file 1: Table **S5**  Supplementary Material 2: Table S1: Genelist of Cuproptosis-Related Gene. Table S2: Genelist of Cuproptosis-Related Angiogenesis Gene (CuRA). Table S3: Univariate Analysis and Multivariate Analysis of SFT2D1 and Clinical Characteristics. Table S4: Prediction of small molecule drugs by modeling genes. Table S5: GSEA to assess SFT2D1-related pathways. Table S6: Oligonucleotides used in research
Genes (20): SPON1 SPRY2 HMGCR LAMC1 ROCK2 EFNB3 PGK1 TMEM33 DLL4 ESM1 ABL1 MEOX2 SDC1 ITGB2 GRN MCAM TNFRSF12A PTPRB ITGA3 SPRY1
